Paper: PMC10772787
Gene lists read by software from the paper's tables and supplementary files (Rummagene). Names were converted to human gene symbols, whatever the organism studied; row order is not kept.

Column: ABR-12-259.nxml--Genes
Caption: primer sequences for OCT4, NANOG, ZP2, ZP3, and glyceraldehyde-3-phosphate dehydrogenase (GAPDH) are presented in **Table 1**  List of primers used in RT-PCROCT4NANOGZP2ZP3GAPDH
Genes (5): GAPDH, NANOG, POU5F1, ZP2, ZP3
